Paper: PMC9871936
Source: Rummagene, which extracts columns of genes from supplementary tables. Genes are given as human symbols even where the study used another organism, and not in the table's order.

Column: fimmu-13-1082036.nxml--Unnamed_0
Caption: from the background mean grey value that was specific for each stain/area/mouse age ( **Table 2**)  Specific image settings used for the quantification of Ab-immunoreactivityCTXIBA1GFAPDGCA1CA3SUB
Genes (5): AIF1, CA1, GFAP, CA3, CYP27A1
